Source: Rummagene, which extracts columns of genes from supplementary tables. Genes are given as human symbols even where the study used another organism, and not in the table's order.

Genes (83): ITCH, RPA2, SLC25A40, CDV3, ASZ1, GZMB, CGGBP1, AKR1C3, HEXB, RPL6, PSMD13, TEX10, NLRP12, RAN, SULT1C4, KRTAP4-7, BRMS1L, TUBB4A, RUNDC3B, DNAI3, OASL, MX1, CD1B, LCE1B, SLC4A1, DYNLL1, SLC25A14, CD33, GBP4, EEF1A1, SERPINB6, CYP17A1, ARL6, B2M, VPS33A, HNRNPA1, C4A, PNP, PRAME, TTC9C, H2AC11, TIMD4, DDX21, ZNF133, ZNF75D, CD5L, CARF, PI3, GPR156, NAP1L1, MAPDA, MCOLN2, MMP1, TUBA1C, SLBP, IFI27, THAP12, NUCLEOLIN, TUBA1B, PTPRC, CENPA, GYPA, ACADSB, ADAT1, IMMT, MACROH2A2, CT47B1, TOMM20, ZNF322, AHCTF1, CHPT1, UGT1A6, RAP1B, RPF2, B3GNT2, SGTB, GYPB, KRT6B, RHOBTB2, GLYAT, RNF38, H2BC3, MLXIP
Column: supp_dsw013_dsw013supp_table2b.xls-BTRO4-RefseqName
Caption: Supplementary Data

Genes (49): PTPN2, PI3, TIMD4, KRTAP4-7, DYNLL1, ZNF75D, MTPN, VPS33A, NAP1L1, GLYAT, PTPRC, PTPRG, GYPA, ADAT1, EEF1A1, RAP1B, HAVCR2, BTNL2, PRAME, IMMT, LCE1B, RAB18, MMGT1, GIMAP7, TTC9C, SLC25A14, GYPB, GBP4, DNAI3, THAP12, B3GNT2, TEX10, HNRNPA1, ITCH, CDV3, CENPA, SLC25A40, DNAJA1, MCOLN2, TOMM20, MLXIP, KRT6B, MAPDA, RPF2, BRMS1L, RAN, ALDH1L2, CARF, RHOBTB2
Column: supp_dsw013_dsw013supp_table2a.xls-BIBR1-RefseqName
Caption: Supplementary Data

Genes (36): LCE1B, TEX10, SLC25A14, ZNF75D, PTGR2, GYPA, THAP12, RHOBTB2, GYPB, MMGT1, TIMD4, RAN, HAVCR2, ITCH, MTPN, PPTC7, TRIM5, CENPA, DNAI3, CARF, ADH1C, NUCLEOLIN, SLC25A40, FBXO47, RAP1B, CBX3, MAPDA, RPF2, ZNF280B, HLA-DQA1, SNX6, IMMT, TOMM20, BRMS1L, MCOLN2, GTF2A1
Column: supp_dsw013_dsw013supp_table2a.xls-BIBR2-RefseqName
Caption: Supplementary Data

Genes (62): GLYAT, LCE1B, GPR156, KIR2DS1, GYPB, AKR1C3, KRT6B, CARF, GYPA, SSX5, BRMS1L, MAPDA, RAN, ITCH, CDV3, SEC14L4, OASL, AOC3, SLC25A14, TRIM52, THAP12, RNASE1, IMMT, CBX3, H2BC21, RPA2, KRTAP10-2, HNRNPA1, ADAT1, TTC9C, RHOBTB2, CGGBP1, MMP1, VPS33A, CENPA, RPF2, DYNLL1, TUBB4A, DNAI3, TEX10, TIMD4, TUBA1C, H2AC11, CHPT1, PRAME, TRIM64, RPL10, MLXIP, MCOLN2, CD1B, ASAP1, TUBA1B, SGTB, RPS4X, ZNF75D, UGT1A6, GIMAP7, PI3, SLC25A40, GEMIN8, EEF1A1, B3GNT2
Column: supp_dsw013_dsw013supp_table2a.xls-BIBR3-RefseqName
Caption: Supplementary Data

Genes (56): DHX32, REST, GYPA, CCNT1, H2BC21, CGGBP1, TMEM67, TOMM20, TUBA1C, HEXB, PRAME, BTNL2, PCBP2, HNRNPA1, DYNLL1, TIMD4, ZNF75D, NAP1L1, ITCH, RAB18, RAN, B3GNT2, H2AC11, G3BP1, HAVCR2, THAP12, RAP1B, NAA50, PTPRC, MLXIP, SLC25A14, NDUFB3, SLC25A40, ZNF322, VPS33A, MAPDA, MX1, GLYAT, RPF2, LCE1B, DNAI3, CYP17A1, AUH, IFI27, GIMAP7, NUCLEOLIN, CENPA, ADAT1, PTPRG, MMP1, UGT1A6, KRTAP4-7, CARF, MCOLN2, IMMT, TEX10
Column: supp_dsw013_dsw013supp_table2a.xls-BIBR4-RefseqName
Caption: Supplementary Data

Genes (42): NUDT19, CENPA, GYPB, HAVCR2, VPS33A, PRAME, ADAT1, MLXIP, HNRNPA1, TTC9C, MCOLN2, SLC25A40, DYNLL1, TIMD4, RAP1B, PTPRC, SLC25A14, LCE1B, MAPDA, SGTB, IFNAR1, DNAI3, FBXO47, EAF2, B3GNT2, PRPF3, PCBP2, RAB18, MMGT1, RAN, ITCH, CARF, BRMS1L, MMP3, EEF1A1, TEX10, THAP12, ZNF75D, IMMT, GYPA, KRTAP9-1, RPF2
Column: supp_dsw013_dsw013supp_table2a.xls-BIBR5-RefseqName
Caption: Supplementary Data

Genes (61): TIMD4, KRT6B, SLC25A14, B3GNT2, ASZ1, RAN, CARF, MAPDA, GYPB, MMP1, RUNDC3B, ZNF322, TUBA1B, ACADSB, HNRNPA1, AKR1C3, UGT1A6, MCOLN2, ZNF75D, IMMT, PRAME, BRMS1L, KIR2DS1, TTC9C, MACROH2A2, CDKL4, ZNF133, MLXIP, H2BC21, SGTB, ASAP1, EEF1A1, RPF2, CENPA, ADAT1, CD5L, VPS33A, ITCH, PI3, SIRPB1, CYP4A11, THAP12, GLYAT, GPR156, ADH1C, OASL, ASB3, LCE1B, RPA2, CYP17A1, TEX10, DYNLL1, NAP1L1, GYPA, KRTAP4-7, TUBB4A, DNAI3, RAP1B, PNP, NUCLEOLIN, TUBA1C
Column: supp_dsw013_dsw013supp_table2a.xls-BIBR6-RefseqName
Caption: Supplementary Data

Genes (64): LCE1B, TOMM20, GYPA, RPF2, CD5L, MMP1, EEF1A1, SIRPB1, H2BC21, RPS4X, BTNL2, MX1, DNAI3, RAN, RPL10, RPL6, PRAME, CGGBP1, PI3, RAP1B, SLC25A14, NAP1L1, GIMAP7, RPA2, UGT1A6, CARF, PNP, DYNLL1, AKR1C3, MCOLN2, H2AC11, GPR156, CENPA, BRMS1L, TTC9C, ADAT1, RHOBTB2, SSX5, GYPB, ACADSB, MAPDA, GLYAT, MLXIP, CBX3, ASAP1, VPS33A, OASL, TUBB4A, CD1B, HNRNPA1, LIN28A, SLC25A40, MACROH2A2, ZNF75D, TUBA1C, B3GNT2, MYH1, TIMD4, TEX10, KRT6B, TUBA1B, ZNF322, IMMT, THAP12
Column: supp_dsw013_dsw013supp_table2a.xls-BIBR7-RefseqName
Caption: Supplementary Data

Genes (62): NAP1L1, PTPRG, TUBA1C, CDV3, RAP1B, THAP12, H2BC21, PTPRC, RPA2, MCOLN2, DYNLL1, KRTAP4-7, SSX5, EEF1A1, SULT1C4, B3GNT2, ITCH, LCE1B, GLYAT, MMGT1, KRT6B, DNAI3, SLC25A14, MACROH2A2, HNRNPA1, TOMM20, CHPT1, TIMD4, RPF2, CARF, USP6NL, RHOBTB2, CYP4A11, AKR1C3, BTNL2, CYP17A1, RUNDC3B, VPS33A, HEXB, INTU, MAPDA, SGTB, GIMAP5, CENPA, ADAT1, TEX10, IGLL1, ZNF75D, TTC9C, PRAME, MMP1, RAN, ACADSB, UGT1A6, OASL, IMMT, PTPN13, CBX3, GYPB, ZNF322, GYPA, MLXIP
Column: supp_dsw013_dsw013supp_table2a.xls-BIGI1-RefseqName
Caption: Supplementary Data

Genes (75): AKR1C3, TUBB4A, SLC25A40, CARF, ZNF322, DNAI3, DDX3X, CENPA, KIR2DS1, H2BC21, CGGBP1, GIMAP7, RHOBTB2, THAP12, HNRNPA1, RPL10, DYNLL1, KRT6B, CBX3, TIMD4, BRMS1L, UGT1A6, SLC25A14, EEF1A1, PRAME, RPA2, MLXIP, GYPB, ADAT1, RPF2, TOMM20, GBP4, RAN, TUBA1B, PLAAT3, RPS4X, ZNF75D, GZMB, PTPRC, IMMT, CHPT1, SGTB, MAPDA, CYP4A11, TTC9C, ITCH, MYH1, NAP1L1, PBK, MMP1, SERPINB6, ASZ1, RAP1B, VPS33A, TUBA1C, ASAP1, MX1, CDKL4, LCE1B, PI3, B3GNT2, CYP17A1, CDV3, H2AC11, GYPA, GLYAT, MCOLN2, ACADSB, GPR156, MACROH2A2, TEX10, KRTAP4-7, OASL, SEC14L4, PRKAR2A
Column: supp_dsw013_dsw013supp_table2a.xls-BIGI2-RefseqName
Caption: Supplementary Data

Genes (62): GLYAT, HNRNPA1, MCOLN2, THAP12, GYPA, RPA2, MACROH2A2, MLXIP, MAPDA, RAP1B, UGT1A6, H2BC21, TEX10, MMP1, GBP4, NAP1L1, VPS33A, KRT6B, RPF2, SGTB, PTPRC, TUBA1B, GTF2A1, TUBA1C, CYP4A11, PI3, IMMT, PTPRG, TUBB4A, B3GNT2, SEC14L4, PRAME, ZNF133, RHOBTB2, GIMAP5, CHPT1, CBX3, CARF, ADAT1, GYPB, CDV3, SLC25A14, ZNF75D, CYP17A1, H2AC11, CGGBP1, TOMM20, DYNLL1, TIMD4, TTC9C, RUNDC3B, LCE1B, ZNF322, ERGIC2, BRMS1L, DNAI3, ITCH, CENPA, HAVCR1, AKR1C3, OASL, RAN
Column: supp_dsw013_dsw013supp_table2a.xls-BIGI3-RefseqName
Caption: Supplementary Data

Genes (62): CYP17A1, DYNLL1, SLC25A14, GZMB, ZNF75D, RHOBTB2, DNAJA2, RAP1B, BRMS1L, TIMD4, H2BC3, B3GNT2, RPF2, AUH, TRIM64, VPS33A, TUBA1C, PUDP, KRTAP4-7, MMP1, H2AC11, MLXIP, CD1B, GPR156, TUBA1B, HNRNPA1, AKR1C3, IMMT, PI3, ZNF322, ADAT1, PNP, CENPA, DNAI3, PRDX1, LCE1B, TEX10, OXA1L, RPL10, GYPB, TUBB4A, GEMIN8, CARF, GYPA, OASL, MAPDA, KRT6B, GIMAP5, MCOLN2, KRTAP10-2, ZNF133, THAP12, SLBP, PRAME, HEXB, TTC9C, UGT1A6, CD5L, NAA50, SLC25A40, RAN, GLYAT
Column: supp_dsw013_dsw013supp_table2a.xls-BIGI4-RefseqName
Caption: Supplementary Data

Genes (69): RUNDC3B, RPF2, CCNT1, RPS4X, SSX5, HNRNPA1, ERGIC2, SEC14L4, GIMAP7, MCOLN2, SLC25A14, ITCH, RPL10, DYNLL1, TOMM20, CENPA, TTC9C, MMP1, PTPRG, PTPRC, TEX10, CYP17A1, VPS33A, UGT1A6, THAP12, CBX3, RHOBTB2, TIMD4, GYPA, B3GNT2, AUH, SGTB, SLC25A40, ZNF75D, ADH1C, RPA2, LCE1B, TUBA1C, OASL, UBE2D3, CARF, TUBA1B, MACROH2A2, KIR2DS1, CGGBP1, NAP1L1, GTF2A1, TUBB4A, RAN, DNAI3, MAPDA, GLYAT, SUB1, MX1, ADAT1, H2BC21, KRT6B, EEF1A1, MLXIP, PRAME, IMMT, ARL6, GYPB, CHPT1, CDV3, H2AC11, NAA50, BRMS1L, PI3
Column: supp_dsw013_dsw013supp_table2a.xls-BIGI5-RefseqName
Caption: Supplementary Data

Genes (63): CSE1L, SULT1C4, PI3, B3GNT2, ADAT1, MACROH2A2, KRT6B, ZNF75D, RPS4X, CBX3, TEX10, DNAI3, SLC25A14, GPR156, CYP17A1, SERPINB6, PUDP, CARF, NAP1L1, GYPA, RHOBTB2, TUBA1B, PNP, UGT1A6, EIF1AY, DYNLL1, ITCH, GIMAP5, OASL, H2BC21, ZNF322, SLC25A40, VPS33A, NAA50, RPL6, H2AC11, IMMT, RPF2, GYPB, THAP12, MCOLN2, HNRNPA1, CDKL4, TTC9C, CENPA, RAN, RPA2, MLXIP, LCE1B, TIMD4, MAPDA, BRMS1L, SSX5, RPL10, MMP1, MX1, TUBA1C, SGTB, TUBB4A, PRAME, CHPT1, EEF1A1, RAP1B
Column: supp_dsw013_dsw013supp_table2a.xls-BIGI6-RefseqName
Caption: Supplementary Data

Genes (56): DNAI3, STX19, G3BP1, CARF, NAP1L1, H2BC21, MCOLN2, RPL7, GLYAT, FBXO47, GTF2A1, MMGT1, MMP1, RPA2, ITCH, ZNF75D, GYPB, GYPA, CENPA, ADAT1, SLC25A14, TOMM20, RUNDC3B, PTPRC, RAP1B, PTPN2, MAPDA, TEX10, BTNL2, BRMS1L, ZNF322, RPF2, TUBA1B, RAN, VPS33A, IMMT, AKR1C3, LCE1B, PACRG, CGGBP1, TIMD4, PRAME, MLXIP, DDX3Y, SLC25A40, DYNLL1, THAP12, GIMAP7, PBK, CBX3, B3GNT2, PTPRG, CCNC, CDV3, HNRNPA1, TUBA1C
Column: supp_dsw013_dsw013supp_table2a.xls-BINE1-RefseqName
Caption: Supplementary Data

Genes (61): RAP1B, MACROH2A2, CD1B, TUBA1B, UGT1A6, DYNLL1, SEC14L4, CDKL4, HNRNPA1, GYPB, TUBA1C, ACADSB, H2BC21, TTC9C, PI3, ITCH, SRY, VPS33A, AKR1C3, TOMM20, TEX10, NAP1L1, IMMT, PTPN2, RPF2, B3GNT2, RAN, EEF1A1, LCE1B, CBX3, CYP17A1, NUCLEOLIN, CARF, CENPA, SLC25A14, AUH, ADAT1, MLXIP, TIMD4, SLC25A40, GYPA, HAVCR1, RPA2, TUBB4A, PTPRG, GLYAT, THAP12, GPR156, MAPDA, OASL, ZNF322, MCOLN2, KRT6B, MMP1, RHOBTB2, CMTR1, PRAME, PCBP2, ZNF75D, DNAI3, IFI27
Column: supp_dsw013_dsw013supp_table2a.xls-BINE2-RefseqName
Caption: Supplementary Data

Genes (57): OASL, CDV3, ZNF75D, TIMD4, CD5L, HNRNPA1, B3GNT2, RPA2, BTNL2, HEXB, GYPB, IFI27, UGT1A6, GLYAT, RAP1B, ITCH, SLC25A40, MAPDA, DNAJA1, BRMS1L, SGTB, AKR1C3, DYNLL1, LCE1B, TUBA1C, DNAI3, ADAT1, KRT6B, MLXIP, RAN, VPS33A, EEF1A1, TTC9C, NUCLEOLIN, GBP4, CARF, THAP12, CENPA, IMMT, TEX10, SLC25A14, UBE2D3, H2BC21, PTPN13, MMP1, PRAME, TUBA1B, ZNF322, PTPRG, PI3, NAP1L1, NUDT21, GTF2A1, MCOLN2, MACROH2A2, RPF2, GYPA
Column: supp_dsw013_dsw013supp_table2a.xls-BINE3-RefseqName
Caption: Supplementary Data

Genes (66): CD33, VPS33A, GBP4, EEF1A1, PNP, TUBA1B, RAN, DNAI3, SLBP, TIMD4, TUBB4A, GPR156, MLXIP, SLC25A40, H2BC21, ZNF322, NAP1L1, CHPT1, CDKL4, RHOBTB2, GYPA, ACADSB, RPL6, RPA2, GIMAP7, CENPA, RPL10, GLYAT, SERPINB6, ZNF133, CARF, B2M, ADAT1, HNRNPA1, KRT6B, DYNLL1, CBX3, AKR1C3, TUBA1C, USP6NL, B3GNT2, PRAME, RAP1B, MMP1, IMMT, ITCH, UGT1A6, ZNF75D, MAPDA, MCOLN2, GZMB, PI3, SEC14L4, GYPB, THAP12, SGTB, ATMIN, TEX10, RPF2, H2AC11, CYP4A11, OASL, CD5L, TTC9C, LCE1B, SLC25A14
Column: supp_dsw013_dsw013supp_table2a.xls-BINE4-RefseqName
Caption: Supplementary Data

Genes (57): CYP17A1, KRT6B, SLC25A14, MLXIP, BRMS1L, AKR1C3, GYPA, RAP1B, ZNF322, THAP12, H2BC21, DYNLL1, CDV3, RUNDC3B, TUBA1B, PRAME, RPF2, ZNF75D, IMMT, CARF, GIMAP7, KIR2DS1, MAPDA, LCE1B, GYPB, TUBA1C, DNAI3, CYP4A11, OASL, RHOBTB2, ADAT1, MACROH2A2, PI3, VPS33A, RPA2, CBX3, HNRNPA1, TEX10, CGGBP1, SGTB, B3GNT2, TUBB4A, NUCLEOLIN, IFI27, GLYAT, MMP1, EEF1A1, CENPA, ITCH, SLC25A40, RAN, MCOLN2, UGT1A6, TIMD4, TOMM20, CD1B, PNP
Column: supp_dsw013_dsw013supp_table2a.xls-BINE5-RefseqName
Caption: Supplementary Data

Genes (64): SLC25A40, H2AC11, MAPDA, MLXIP, MCOLN2, ITCH, RNASE1, VPS33A, GEMIN8, ZNF75D, CDKL4, IFI27, HNRNPA1, GYPA, CIST1, UGT1A6, CDV3, H2BC21, DNAJA2, CD5L, RHOBTB2, SGTB, PI3, PRKAR2A, TUBA1B, CENPA, MACROH2A2, GLYAT, SLC25A14, PTPRC, GPR156, ADAT1, UBA1, RPL6, KRT6B, PRAME, LCE1B, IMMT, TIMD4, NAP1L1, DNAI3, C4A, RPF2, KIR2DS1, DYNLL1, TOMM20, RAN, EEF1A1, RAP1B, SLBP, THAP12, TEX10, GIMAP7, GYPB, B3GNT2, BRMS1L, TUBA1C, RPA2, CYP17A1, TUBB4A, CARF, OASL, BTNL2, ACADSB
Column: supp_dsw013_dsw013supp_table2a.xls-BINE6-RefseqName
Caption: Supplementary Data

Genes (71): H2AC11, RPF2, EIF1AY, THAP12, RPA2, CYP4A11, GPR156, CHPT1, MLXIP, MAPDA, IMMT, CARF, MCOLN2, ADAT1, RAMAC, ZNF322, MMP1, GLYAT, BTNL2, H2BC21, TIMD4, NUCLEOLIN, CDV3, EEF1A1, MX1, DYNLL1, RAN, PI3, GYPB, AKR1C3, RUNDC3B, TUBB4A, B3GNT2, ASZ1, RPL7, GYPA, GIMAP7, ZNF75D, PNP, RHOBTB2, ITCH, AUH, KRT6B, OASL, TUBA1B, SCOC, B2M, LCE1B, GBP4, DNAI3, BRMS1L, ART5, KRTAP4-7, CBX3, TUBA1C, VPS33A, PTPRG, TTC9C, CENPA, HEXB, RAP1B, DHDDS, UGT1A6, PRAME, SGTB, CDKL4, SEC14L4, NAP1L1, TEX10, SLC25A14, HNRNPA1
Column: supp_dsw013_dsw013supp_table2a.xls-BINE7-RefseqName
Caption: Supplementary Data

Genes (68): KRT34, RAN, PNP, HEXB, PPEF2, GIMAP7, CD33, NUMBL, SERPINB6, CD1B, ADAT1, GYPA, CIST1, H2AC11, DYNLL1, HAVCR2, PJA2, HNRNPA1, SLC25A14, GLYAT, B3GNT2, RNASE1, SEC24C, RPS4X, PRPF3, RPF2, GPR156, UGT1A6, GPI, FCGR2C, SLC4A1, ASB3, CARF, TUBA1B, MLXIP, PI3, ASAP1, ZNF133, RPL6, ACADSB, CYP17A1, MYH1, SEC14L4, TUBA1C, B2M, BMP8A, LILRA4, SFTPD, IMMT, OR12D2, RRAGA, STAT5A, DNAI3, MAPDA, RHOBTB2, VPS33A, THAP12, CENPA, CD1D, TUBB4A, MMP1, GUSB, ATMIN, ZNF740, EEF1A1, OASL, PRAME, ZNF75D
Column: supp_dsw013_dsw013supp_table2a.xls-BINE8-RefseqName
Caption: Supplementary Data

Genes (73): RUNDC3B, DNAI3, VPS33A, GLYAT, PRAME, PNP, LCE1B, CHPT1, CBX3, B3GNT2, RHOBTB2, ZNF75D, TOMM20, KRTAP9-1, HEXB, PLEKHB2, KRT6B, CENPA, ACADSB, ADAT1, SLC3A1, CD1B, OASL, TUBA1B, BRMS1L, MX1, GIMAP7, EEF1A1, DDX21, MAPDA, TEX10, TTC9C, ITCH, NUCLEOLIN, RNF38, DYNLL1, ECHDC2, SGTB, UGT1A6, UBE2D3, IMMT, H2BC21, GYPB, NAP1L1, KIR2DS1, TIMD4, MMP1, SLC25A14, CARF, CGGBP1, GYPA, AKR1C3, RPF2, HNRNPA1, CD5L, TSPAN3, TUBB4A, RAP1B, PTPRC, PI3, CDV3, TUBA1C, ASAP1, MCOLN2, MACROH2A2, GBP6, GBP4, ZNF322, RAN, PTPRG, MLXIP, H2AC11, THAP12
Column: supp_dsw013_dsw013supp_table2a.xls-BTAN1-RefseqName
Caption: Supplementary Data

Genes (77): EXOC3L4, SFTPD, CENPA, CARF, PCDHA13, SULT1C4, SGTB, RPA2, PRAME, CYP17A1, OXA1L, PRKAR2A, AOC3, ACADSB, MACROH2A2, GLYAT, RPF2, DNAI3, GYPA, IMMT, MMP1, H2BC3, EEF1A1, OASL, GEMIN8, GIMAP7, GLUL, KIR2DS1, SLBP, TUBA1B, SLC25A40, MYH1, RAN, PI3, KRTAP4-7, SLC25A14, MCOLN2, PNP, ZNF322, GYPB, TTC9C, H2BC15, HEXB, MAPDA, ZNF133, TUBA1C, DYNLL1, ADAT1, IFI27, UGT1A6, THAP12, CYP4A22, B3GNT2, SLC4A1, GAL3ST1, ZNF75D, TIMD4, NLRP12, HNRNPA1, PPEF2, MX1, LCE1B, GPR156, KRTAP10-2, AKR1C3, VPS33A, MZT2B, MLXIP, CD5L, FTL, CD1B, CHPT1, B2M, H2AC11, SERPINB6, ASAP1, TIMCC
Column: supp_dsw013_dsw013supp_table2a.xls-BTAN10-RefseqName
Caption: Supplementary Data

Genes (83): MX1, AUH, KRTAP10-2, ZNF322, CENPA, ATMIN, EEF1A1, MAPDA, HEXB, ADAT1, B2M, PROP1, NLRP12, HNRNPA1, KIR2DS1, LCE1B, TTC9C, RAN, PI3, ASAP1, SLC25A40, IMMT, GYPA, TUBA1C, UGT1A6, H2AC11, SULT1C4, DYNLL1, H2BC3, TMEM8B, ART5, MMP1, IFI27, PNP, GLYAT, VPS33A, CD1B, H2BC5, ZNF75D, AOC3, THAP12, CD33, TIMD4, MCOLN2, CD5L, MLXIP, AKR1C3, KRTAP4-7, SLC25A14, SERPINB6, CHPT1, TUBA1B, SLBP, FTL, BMP8A, H2BC15, B3GNT2, RPF2, TUBB, PRAME, RHOBTB2, CEACAM1, TRIM5, KRT6B, CYP4A22, TAMM41, SGTB, CARF, TRIM56, GTSE1, SFTPD, MZT2B, ACADSB, H2BC21, OXA1L, MRPL17, DNAI3, RPA2, CYP17A1, OASL, GYPB, GPR156, ZNF133
Column: supp_dsw013_dsw013supp_table2a.xls-BTAN11-RefseqName
Caption: Supplementary Data

Genes (84): RHOBTB2, SFTPD, SERPINB6, DNAI3, PNP, CD33, CYP4A22, CD1B, TUBA1B, SLC6A9, TUBA1C, KRT86, RPF2, HNRNPA1, ZNF133, SGTB, STAT5A, RPA2, SLC4A1, SULT1C4, OXCT2, KRT34, DYNLL1, EEF1A1, ZNF75D, PRKAR2A, PI3, LCE1B, CD5L, S100A7, PCDHA13, GPR156, TSPAN3, CDKL4, IMMT, OASL, R3HDM2, RAN, GLYAT, SLBP, MCOLN2, ADH6, AKR1C3, GYPA, MAVS, KRT31, GTSE1, KIR2DS1, VPS33A, MX1, ZNF322, ACADSB, KRTAP4-7, CIST1, CENPA, NLRP12, MAPDA, SLC25A14, MZT2B, PRAME, GYPB, H2BC15, PDPR, H2BC3, AOC3, CARF, B3GNT2, MLXIP, HEXB, GEMIN8, MMP1, EXOC3L4, CYP17A1, CHPT1, IFI27, B2M, ADAT1, H2AC11, UGT1A6, GIMAP7, PDE6D, ASAP1, KRTAP10-2, BMP8A
Column: supp_dsw013_dsw013supp_table2a.xls-BTAN12-RefseqName
Caption: Supplementary Data

Genes (84): GPR156, GYPB, SSX5, H2AC11, PI3, H2BC21, RHOBTB2, LCE1B, MACROH2A2, GIMAP7, RAP1B, NLRP12, MYH1, UGT1A6, ATMIN, ACADSB, GLUL, HEXB, CD33, OASL, GTSE1, TTC9C, KRT34, RPL6, RAN, CYP17A1, TUBA1B, CYP4A22, LIN28A, MCOLN2, ASAP1, ZNF75D, HNRNPA1, KRT6B, SLBP, MAPDA, KRTAP10-2, TRIM5, CARF, OR12D2, SLC4A1, TAMM41, CD1B, CHPT1, KIR2DS1, MMP1, DYNLL1, ZNF133, DNAI3, MX1, B3GNT2, TUBA1C, AKR1C3, SGTB, TIMD4, CENPA, CDKL4, OXA1L, GYPA, VPS33A, RPA2, ADAT1, RPS4X, PRAME, SLC25A14, ART5, THAP12, NUCLEOLIN, FCGR2C, SULT1C4, B2M, CD5L, RUNDC3B, MLXIP, KRTAP4-7, IFI27, IMMT, SERPINB6, GLYAT, H2BC3, EEF1A1, KRTAP9-1, RPF2, CDV3
Column: supp_dsw013_dsw013supp_table2a.xls-BTAN13-RefseqName
Caption: Supplementary Data

Genes (85): GLYAT, ART5, RPA2, THAP12, CIST1, S100A7, ZNF75D, TIMD4, SGTB, AOC3, GYPB, H2BC5, GUSB, CD5L, MYH1, TAMM41, AKR1C3, KRTAP10-2, B2M, CENPA, SLC25A40, SLC25A14, ZNF133, KRTAP4-7, DYNLL1, H2BC15, ACADSB, MX1, DNAI3, GYPA, PCDHA13, MMP1, ZNF322, VPS33A, TUBA1C, GPR156, PI3, MAVS, PNP, STAT5A, GBP4, H2BC3, MZT2B, HNRNPA1, RAN, RPS4X, TUBA1B, RHOBTB2, TMEM8B, B3GNT2, ATMIN, H2AC11, MCOLN2, LCE1B, TRIM5, EEF1A1, KIR2DS1, PRAME, SULT1C4, CHPT1, HEXB, MLXIP, GTSE1, CD1B, ADAT1, ASAP1, RNASE1, RPF2, MAPDA, CYP17A1, SLBP, MOGAT2, NLRP12, PDE6D, MACROH2A2, CARF, MYH7, OASL, SFTPD, IFI27, UGT1A6, SERPINB6, TRIM64, IMMT, BMP8A
Column: supp_dsw013_dsw013supp_table2a.xls-BTAN14-RefseqName
Caption: Supplementary Data

Genes (83): ASAP1, SULT1C4, RAN, B3GNT2, RPL6, TUBA1C, KRTAP10-2, CENPA, RPF2, RPS4X, TRIM5, VPS33A, H2AC11, R3HDM2, GYPA, PRAME, NLRP12, SLC4A1, KIR2DS1, OASL, PAK2, HEXB, CDKL4, DOK1, STAT5A, RPA2, ECHDC2, TSPAN3, TUBA1B, GIMAP7, DYNLL1, RHOBTB2, SGTB, B2M, HNRNPA1, GLYAT, ADH6, MLXIP, MCOLN2, GPR156, DNAI3, ACADSB, ZNF133, TIMD4, LCE1B, CARF, TMEM8B, IMMT, AHCTF1, H2BC15, PCDHA13, ZNF75D, SFTPD, PDE6D, CHPT1, SLBP, MAVS, GYPB, UGT1A6, TRIM64, PI3, MAPDA, KRT34, TEP1, CD1B, GEMIN8, CYP4A22, CGGBP1, APBB1, RNASE1, CD5L, KRTAP4-7, HAVCR2, MMP1, CYP17A1, EEF1A1, ADAT1, AKR1C3, BMP8A, PNP, SERPINB6, IFI27, SLC25A14
Column: supp_dsw013_dsw013supp_table2a.xls-BTAN15-RefseqName
Caption: Supplementary Data

Genes (94): FTL, TUBA1C, KRT86, IFI27, TTC9C, PAK2, PNP, GIMAP7, KRTAP10-2, HNRNPA1, RPF2, CD33, B2M, GLYAT, KIR2DS1, CARF, MAVS, PTPRC, PCDHA13, HEXB, STAT5A, PI3, UGT1A6, SFTPD, SLC25A14, CDKL4, GTSE1, CHPT1, ADAT1, GYPA, DNAI3, MYH1, H2AC11, IMMT, RPL6, THAP12, MMP1, EXOC3L4, KRTAP4-7, SGTB, GEMIN8, ASB3, TUBA1B, S100A7, BMP8A, GPR156, AKR1C3, LCE1B, B3GNT2, RHOBTB2, DDX21, CD5L, ZNF75D, AOC3, CYP4A22, RAP1B, OASL, CYP17A1, ZNF133, PRAME, VPS33A, CD1B, MAPDA, GUSB, CGGBP1, MX1, ASAP1, RUNDC3B, RPA2, TIMD4, RAN, CENPA, EEF1A1, ATMIN, GYPB, SLBP, MACROH2A2, MCOLN2, CIST1, ACADSB, H2BC3, MZT2B, NLRP12, CYP11B1, PDE6D, MLXIP, OXA1L, SLC4A1, OXCT2, TEX10, DYNLL1, SULT1C4, SERPINB6, H2BC15
Column: supp_dsw013_dsw013supp_table2a.xls-BTAN16-RefseqName
Caption: Supplementary Data

Genes (94): RAP1B, CT47B1, GIMAP7, IFI27, GLYAT, VPS33A, CDKL4, RPF2, ASAP1, PSMD13, KRTAP9-1, ZNF322, B2M, NUCLEOLIN, NLRP12, SGTB, UGT1A6, CD1B, CD5L, NAP1L1, MX1, GTSE1, CARF, CDV3, ZNF75D, MCOLN2, KIR2DS1, PRAME, H2BC21, DNAI3, HNRNPA1, TUBA1B, RUNDC3B, MACROH2A2, RAN, RPL9, H2BC15, EEF1A1, ZNF133, RHOBTB2, PRKAR2A, HEXB, MRPL17, SULT1C4, ADAT1, MAPDA, OASL, UBE2D3, CYP17A1, GNLY, IMMT, PCDHGA2, FTL, PCDHA13, TTC9C, SLC25A14, RPA2, MYH1, CIST1, THAP12, CENPA, DYNLL1, MMP1, H2AC11, CGGBP1, ART5, ITCH, GYPA, H2BC3, LIN28A, GZMB, TOMM20, LCE1B, GYPB, CBX3, B3GNT2, AOC3, TUBA1C, TEX10, SERPINB6, BRMS1L, KRTAP4-7, KRT33A, GPR156, CHPT1, KRT34, SLBP, ACADSB, MLXIP, PI3, TIMD4, TUBB4A, KRT6B, AKR1C3
Column: supp_dsw013_dsw013supp_table2a.xls-BTAN2-RefseqName
Caption: Supplementary Data

Genes (80): ACADSB, GBP4, HNRNPA1, RPF2, PTPRC, TEX10, CD5L, SLBP, ZNF75D, RAN, B3GNT2, MAPDA, MX1, GPR156, PTPRG, ADAT1, RPL9, DYNLL1, PNP, DNAI3, HEXB, SERPINB6, ZNF322, RPA2, IFI27, RUNDC3B, GLYAT, CENPA, GNLY, PRKAR2A, TRIM64, NUCLEOLIN, CBX3, GIMAP5, GYPB, MCOLN2, C4A, GYPA, ARL6, PRAME, KRT6B, ASAP1, NLRP12, SULT1C4, SLC25A14, CHPT1, IMMT, CDV3, DDX21, H2AC11, MACROH2A2, CD1B, UBE2D3, MMP1, AKR1C3, TTC9C, GLUL, KRTAP9-1, ZNF133, LCE1B, TUBA1B, UGT1A6, RAP1B, SGTB, CYP17A1, MLXIP, GZMB, KIR2DS1, CARF, PI3, TIMD4, TUBA1C, ART5, EEF1A1, TUBB4A, THAP12, MRPL17, OASL, CDKL4, VPS33A
Column: supp_dsw013_dsw013supp_table2a.xls-BTAN3-RefseqName
Caption: Supplementary Data

Genes (76): CD5L, SLC25A14, PRAME, CDKL4, TUBA1B, THAP12, RHOBTB2, MAPDA, RAP1B, MACROH2A2, PTPRC, LCE1B, DYNLL1, CARF, TEX10, RPL6, VPS33A, ASAP1, H2BC15, TOMM20, CYP4A11, ZNF75D, CYP17A1, TIMD4, MX1, CBX3, CENPA, IMMT, GYPA, SERPINB6, H2AC11, ITCH, CD1B, TTC9C, MLXIP, AKR1C3, NLRP12, HNRNPA1, GLYAT, MCOLN2, TRIM64, TUBA1C, PAK2, ZNF322, ADAT1, RUNDC3B, SLBP, TIMCC, CIST1, GIMAP7, DNAI3, MMP1, EEF1A1, TUBB4A, KRTAP9-1, SLC4A1, C4A, PI3, SULT1C4, OASL, RAN, RPA2, SGTB, PTPRG, RPF2, CGGBP1, UGT1A6, GZMB, B3GNT2, GYPB, CHPT1, B2M, KIR2DS1, KRT6B, H2BC3, GPR156
Column: supp_dsw013_dsw013supp_table2a.xls-BTAN4-RefseqName
Caption: Supplementary Data

Genes (64): GYPA, RPA2, CD1B, PTPN2, SLC25A14, B3GNT2, OASL, GLYAT, UGT1A6, MCOLN2, HNRNPA1, PTPRC, LCE1B, CHPT1, KRT6B, DNAI3, HEXB, RPL9, CDV3, NAP1L1, PRAME, DDX21, MX1, TIMD4, H2BC21, MLXIP, VPS33A, TEX10, CBX3, NUCLEOLIN, DYNLL1, SLC3A1, ZNF322, AKR1C3, KRTAP9-1, ZNF75D, PTPRG, RPF2, ITCH, TUBA1C, SGTB, MACROH2A2, PRKAR2A, TOMM20, CARF, IMMT, EEF1A1, TUBA1B, MMP1, BRMS1L, ADAT1, TTC9C, RPL6, ASZ1, THAP12, CENPA, THAP9, RUNDC3B, MAPDA, GIMAP7, RAP1B, RHOBTB2, GYPB, RAN
Column: supp_dsw013_dsw013supp_table2a.xls-BTAN5-RefseqName
Caption: Supplementary Data

Genes (84): SERPINB6, AKR1C3, OASL, RPA2, CYP17A1, GEMIN8, PTPN2, FEM1A, GLYAT, PCDHGA2, MCOLN2, AHCTF1, CGGBP1, NUMBL, TTC9C, TMEM8B, CARF, TRIM5, PCDHA13, EEF1A1, THAP12, B2M, CD33, GYPA, TUBA1C, BMP8A, PI3, TUBA1B, KRTAP10-2, RAN, ORM1, DYNLL1, KRT6B, GYPB, SLBP, KRTAP4-7, HNRNPA1, B3GNT2, ACADSB, ZNF75D, CYP4A22, SCGB1C1, CENPA, MACROH2A2, NRBP2, CD1B, RPF2, SLC25A40, BTNL2, MLXIP, HEXB, MX1, PAK2, MAPDA, ASAP1, VPS33A, NLRP12, H2AC11, PRAME, CDV3, TIMD4, CIST1, CHPT1, IMMT, H2BC15, KIR2DS1, GUSB, UGT1A6, STAT5A, GPR156, GIMAP7, CD5L, OXA1L, ZNF133, SLC25A14, MAN1A2, LCE1B, SULT1C4, RHOBTB2, ADAT1, RAP1B, SGTB, MMP1, DNAI3
Column: supp_dsw013_dsw013supp_table2a.xls-BTAN6-RefseqName
Caption: Supplementary Data

Genes (86): GEMIN8, ZNF133, SERPINB6, GPR156, TDP1, RPF2, GTSE1, GLYAT, PTPRC, TMEM8B, ZNF75D, AOC3, ATMIN, KIR2DS1, H2BC3, H2AC11, EEF1A1, THAP12, MCOLN2, IFI27, GIMAP7, RAN, CARF, GYPA, IMMT, CYP11B1, PDE6D, ACADSB, B2M, HEXB, SGTB, PRAME, PI3, NLRP12, DNAI3, OXA1L, RPS4X, CYP17A1, CD1B, B3GNT2, RHOBTB2, GAL3ST1, PRKAR2A, CDV3, CD5L, H2BC15, CYP4A22, LCE1B, CHPT1, TUBA1C, KRT31, HNRNPA1, UGT1A6, TEX10, MX1, MAPDA, CD33, SLBP, KRT34, TIMD4, CGGBP1, KRTAP10-2, AKR1C3, MMP1, ASAP1, RUNDC3B, DYNLL1, SULT1C4, GYPB, OASL, MACROH2A2, SLC25A14, CDKL4, RPA2, TUBA1B, RPL6, CENPA, PAK2, MLXIP, ADAT1, FTL, PCDHA13, TSPAN3, SLC4A1, VPS33A, RAP1B
Column: supp_dsw013_dsw013supp_table2a.xls-BTAN7-RefseqName
Caption: Supplementary Data

Genes (76): ZNF133, CYP17A1, MLXIP, CD5L, H2BC5, SLC25A14, GPI, KRTAP10-2, CD1B, CFH, FEM1A, RAN, PI3, H2AC11, VPS33A, RPA2, LCE1B, TRIM64, IFI27, CYP4A11, SGTB, CD33, TUBA1B, AKR1C3, PNP, STAT5A, SLBP, OASL, NLRP12, CT47B1, PCDHA13, MRPL17, MCOLN2, CARF, DNAI3, MAVS, ADAT1, CIST1, GSTA3, TIMD4, GEMIN8, KRTAP4-7, H2BC15, GYPB, SFTPD, MAPDA, CES1, AHCTF1, H2BC3, MX1, GPR156, GLUL, B3GNT2, GYPA, SLC4A1, RPF2, CDKL4, R3HDM2, HNRNPA1, TUBA1C, CGGBP1, PSTPIP1, PRAME, PAK2, EEF1A1, SERPINB6, SULT1C4, UGT1A6, GLYAT, ZNF75D, TMEM8B, DYNLL1, MMP1, GBP6, IMMT, ASAP1
Column: supp_dsw013_dsw013supp_table2a.xls-BTAN8-RefseqName
Caption: Supplementary Data

Genes (92): PRAME, SERPINB6, H2BC15, OASL, H2AC11, RPF2, PI3, ZNF75D, H2BC3, EEF1A1, B2M, KRT34, ZNF322, UGT1A6, MAVS, GEMIN8, TUBA1B, RAN, CIST1, RPA2, RNASE1, ASAP1, CDKL4, AOC3, LCE1B, MAPDA, TDP1, NLRP12, ZNF133, PCDHA13, CD5L, TTC9C, GYPB, SLBP, KIR2DS1, MLXIP, GTSE1, H2BC5, MX1, TUBB, KRT86, ADH6, TUBA1C, CD33, BMP8A, RHOBTB2, SLC6A9, TIMD4, EXOC3L4, KRT31, GLYAT, MCOLN2, SULT1C4, GUSB, PTPRC, THAP12, STAT5A, CYP17A1, TRIM64, GPR156, PNP, KRTAP4-7, KRTAP10-2, IMMT, SLC25A14, CYP4A22, SFTPD, HNRNPA1, AKR1C3, CHPT1, PDE6D, MMP1, DYNLL1, DDX21, SGTB, ATMIN, RAP1B, CD1B, CARF, PRKAR2A, SLC4A1, ADAT1, VPS33A, GYPA, MZT2B, ACADSB, CENPA, DNAI3, OXA1L, B3GNT2, FTL, CGGBP1
Column: supp_dsw013_dsw013supp_table2a.xls-BTAN9-RefseqName
Caption: Supplementary Data

Paper: PMC4909312 (part 2 of 2)
